Paper: PMC12235972
Gene lists read by software from the paper's tables and supplementary files (Rummagene). Names were converted to human gene symbols, whatever the organism studied; row order is not kept.

Column: 40164_2025_Article_679.nxml-Table_1-Antigen_targets
Genes (9): ERBB2, CD276, MUC1, DLL3, ROR1, PSCA, EGFR, MSLN, CD274
